Source: Rummagene, which extracts columns of genes from supplementary tables. Genes are given as human symbols even where the study used another organism, and not in the table's order.

Genes (11): HDAC2, SUV39H1, CREBBP, KAT2B, HDAC1, SIRT1, HDAC5, HDAC4, SUV39H2, HDAC7, EZH2
Column: 1471-2164-7-90.nxml--Unnamed_0
Caption: be used to differentiate between tumour and normal tissues based on expression analysis (Table **2**)  Differential expression analysis of tumour-normal pairs using a Wilcoxon rank sum test at a 0.001 significance levelSUV39H2SUV39H1SIRT1PCAFP300HDAC7AHDAC5HDAC4HDAC2HDAC1EZH2CREBBP

Paper: PMC1475574
